Source: Rummagene, which extracts columns of genes from supplementary tables. Genes are given as human symbols even where the study used another organism, and not in the table's order.

Genes (22): RET, NF2, MEN1, HFE, VHL, TTR, WT1, SMAD4, RB1, BTD, PTEN, STK11, ATP7B, RPE65, COL3A1, APC, GAA, OTC, HNF1A, BMPR1A, MUTYH, TP53
Column: v319.xml-Table_1-Gene

Paper: PMC10524344
